Paper: PMC1785376
Source: Rummagene, which extracts columns of genes from supplementary tables. Genes are given as human symbols even where the study used another organism, and not in the table's order.

Column: 1471-2164-8-23.nxml--nearest_gene
Caption: binding sites including those for RARs in 44 selected regions of the human genome (**3**)  Alu-DR2 elements within ENCODE ChIP-on-chip RARα binding regionsHBG2KIAA0999HBDCATSPER2PDIA3MFAP1LILRA5RBM39 (RNPC2)DONSONBRWD1C22orf30 (MGC50372)C6orf148OSTM1CAV1CTTNBP2THOC2
Genes (13): BRWD1 CTTNBP2 LILRA5 MFAP1 HBD CATSPER2 THOC2 OSTM1 CAV1 DONSON KHDC1 HBG2 PDIA3

Column: 1471-2164-8-23-S1.xls-10kb-Gene
Caption: were not found to be present in the chimp and rhesus macaque genomes [see **Additional file 1**]  Additional File 1A table of DR2 embedded in Alu found in Human but not Chimp and Rhesus genome  Click here for file
Genes (8): CYP2A6 JAGN1 CIDEC FKRP STRN4 RGN ATP1A1 SULT1C3
